Paper: PMC6796541
Source: Rummagene, which extracts columns of genes from supplementary tables. Genes are given as human symbols even where the study used another organism, and not in the table's order.

Column: mmc2.xlsx-Table_S2-gene_id
Caption: 377 HCC and 50 normal samples downloaded from TCGA, 95 most variable CpG sites (**Table S2**)  Table S2Basic information on the 95 most variable CpG sites utilized for unsupervised consensus cluster analysis
Genes (58): TMEM178A, EVX1, PPP1R14C, CARTPT, FAM162B, DSC3, ZC3HAV1L, ALX4, FZD8, OAT, ZNF486, EPHX3, KCNK12, TRIM71, HJV, LRRC34, HOXA7, HOXA10, POU4F1, INSM1, PTGER1, PRDM8, ASCL2, LDHB, CTTNBP2, COL23A1, MTHFD2, SHISAL2A, S1PR1, GLB1L3, NR2E1, BMP8B, RASSF10, DST, DIDO1, IL12RB2, H1-3, MGARP, FOXD3, DGKZ, GNG4, RPL39L, INA, C3orf70, MAPT, STEAP4, TBX15, QSOX1, RNF220, ZNF610, TFAP2E, ULK2, SGCB, THY1, CNIH3, DAW1, ZNF880, NHSL3

Column: mmc4.xlsx-Table_S3-gene
Caption: regression analysis, 137 differentially expressed genes were identified to be significantly correlated with OS (**Table S4**)  Table S4Complete list of 137 prognostic DEGs in the TCGA cohort
Genes (135): CYP11B2, BRSK2, HOXC8, STEAP4, ESR1, SPHK1, GJB3, KCNF1, HOXD11, GNA14, NR0B1, CDH17, PITX1, ACE2, AGR2, GAL3ST1, HOXD10, DDN, TNNI3, SLC22A6, EFHC2, DLX5, PNMA3, PCDH9, MAGEA10, PKIA, SPTA1, MSC, NTS, LHB, KCNH2, GABRA2, CXCL5, SOX11, MUC6, MAGEB2, MUC1, HOXC6, TDRD1, SYN2, MEP1A, AP1M2, SLCO2A1, FOXJ1, PSORS1C1, SERPINB5, KLK6, TMEM100, MAGEA4, MAGEA12, FOXE1, CXCL1, CHODL, TMEM132A, TNNT1, AKR1B1, NHLH2, APLP1, COLEC12, FGF9, ERBB4, BRDT, TFF2, GAL, MT3, GLP1R, HTR2B, CD5L, CNTN5, ABCB11, NXPH4, CRHBP, BCL11A, KCNC1, A4GNT, CAPN6, HOXD13, KCNV1, PMAIP1, CDH10, P2RY4, NAALAD2, CALML5, OPRK1, OXCT1, COLEC10, OR7A5, KCNH7, HOXB13, HOXB7, CRISP2, UCHL1, HBQ1, GPR50, CA9, REEP2, MMP12, GAST, CADPS, SLC6A3, RGS7, CHGA, GABRA3, DGKB, CORO2B, IL20RA, GABRQ, GPX5, NOVA1, FMO2, SLC26A3, ZNF804A, NEFM, SPAG6, RASAL1, CACNA1B, PGM5, HR, PZP, DRD1, CCR3, SOX2, FOXN1, FRAS1, SPIB, SOHLH2, FBLN2, ATP4B, HRH2, MMP3, TLX2, PLEKHB1, CYP11B1, FOLR3, DLX6

Column: mmc1.xlsx-Sheet1-Sequence_of_primers_for_qRT-PCR
Caption: centered and scaled the data. The primers used in this study are summarized in **Table S1**  Table S1Sequences of primers used for qRT-PCR
Genes (5): GNA14, ESR1, SLCO2A1, GAPDH, PLEKHB1

Column: mmc3.xlsx-Sheet1-Gene
Caption: within the chromosome regions with copy number significantly amplified or deleted in CIMP-H subgroup (**Table S3**)  Table S3A total of 158 genes were within the chromosome regions with copy number significantly amplified or deleted in CIMP-H subgroup
Genes (153): SLC30A6, DTNB, KCNK3, SLC30A3, CRIM1, RASGRP3, SIX3, RHOB, IAH1, CIB4, SNTG2, LRATD1, DCBLD2, SLC5A6, DNAJC5G, WDR35, ITGB1BP1, KRTCAP3, OR5K3, ASB3, CPOX, CAPN13, EIF2B4, RDH14, PSME4, LRPPRC, GALNT14, MYT1L, SRD5A2, GPR15, SF3B6, ARHGEF33, MPV17, ASAP2, RMDN2, GPR75, LAPTM4A, FKBP1B, GTF3C2, ACP1, MFSD2B, FOSL2, MEMO1, ADAM17, CHAC2, OR5K2, ATL2, CAD, HS1BP3, ACYP2, GEN1, CLDND1, TTC32, TRIM54, LCLAT1, CIMIP2C, NBAS, NRBP1, SMC6, ERLEC1, FSHR, PPP1R21, ST3GAL6, CAPN14, PPM1G, HADHB, XDH, OST4, UBXN2A, CDC42EP3, DRC1, PXDN, YWHAQ, ITSN2, KCNF1, KHK, PREB, DDX1, VIT, SH3YL1, CIMIP6, FBXO11, PPM1B, PRR30, EMILIN1, RAD51AP2, SPATA31H1, PFN4, RSAD2, TP53I3, LHCGR, ALKAL2, SNX17, VSNL1, EHD3, CCDC121, THUMPD2, LDAH, GTF2A1L, KCNS3, ABCG8, TAF1B, IFT172, APOB, KCNG3, KCNK12, QPCT, TMEM214, DNMT3A, FAM228A, WDCP, NT5C1B, ATRAID, AGBL5, YPEL5, FAM110C, OR5K1, TSPYL6, PDIA6, ABHD1, CMPK2, CPSF3, THADA, DPY30, SOX11, UCN, ZNF513, ZNF512, LBH, CYP1B1, TSLIG3A, RNF144A, FAM228B, OTOF, EFR3B, TMEM18, MSGN1, MYCN, STON1, SELENOI, CGREF1, ADGRF3, OR5K4, EML4, FEZ2, TPO, ATAD2B, CYRIA, COX7A2L, MATN3, TCF23, ATP6V1C2, SPAST
